Source: Rummagene, which extracts columns of genes from supplementary tables. Genes are given as human symbols even where the study used another organism, and not in the table's order.

Genes (93): SREBF2 SMC3 NR2C2 TBL1XR1 CEBPB PAX5 USF1 TCF7 STAT3 ZNF384 CHD1 EGR1 CTCF CREM STAT5A WRNIP1 RXRA TBP SIX5 POLR2A MAFK ZNF143 BATF TCF3 ELF1 TAF1 SUPT20H MEF2C TCF12 SPI1 NFYB ZZZ3 ELK1 BCLAF1 IRF4 BRCA1 PML ATF2 NFIC NFYA MTA3 NFE2 RCOR1 EZH2 MAZ IKZF1 BHLHE40 RAD21 E2F4 BCL3 USF2 IRF3 FOS CUX1 ZBTB33 MYC POLR3G MXI1 EBF1 MEF2A CEBPZ ETV6 PBX3 NRF1 ESRRA RUNX3 GABPA YY1 RELA SRF POU2F2 ZBED1 CREB1 SREBF1 BCL11A CHD2 NFATC1 ATF3 ZNF274 SMAD5 KAT2A STAT1 RFX5 EP300 JUND ETS1 EED ZEB1 SIN3A SP1 MAX FOXM1 REST
Column: pcbi.1004751.s011.csv--target
Caption: profiles with the total area, was used to compare the coverage between each group (**S3 Table**)  Classification of GM12878 factors.The classification of the 106 regulatory factors in “gradient” or “threshold”. Target: the name of the target. Type: enhancer or promoter. RATIO_INTERSECT: the RATIO_INTERSECT score calculated using the moderate and high CAGE signal groups. Class: “gradient” or “threshold”.(CSV)  Click here for additional data file

Genes (87): EGR1 USF2 ZBTB33 MTA3 EP300 NFYA RUNX3 RFX5 SMC3 STAT1 MXI1 RELA NFATC1 STAT3 IRF4 SRF NR2C2 ZNF143 SP1 ELK1 RCOR1 TAF1 NFYB MEF2C ESRRA BCLAF1 SIX5 EZH2 POLR2A KAT2A E2F4 STAT5A POLR3G SPI1 MAFK WRNIP1 CHD1 ZNF384 ZNF274 IRF3 NRF1 FOXM1 SREBF2 USF1 BCL3 TCF3 ATF3 ZEB1 SREBF1 JUND BHLHE40 POU2F2 RXRA MAZ CTCF H2AZ1 CHD2 TCF12 REST NFIC MYC ATF2 TBP MEF2A ETS1 ZZZ3 TBL1XR1 ELF1 GABPA BRCA1 MAX CUX1 SIN3A PBX3 RAD21 CREB1 FOS EBF1 BATF CEBPB BCL11A SUPT20H IKZF1 YY1 NFE2 PAX5 PML
Column: pcbi.1004751.s009.csv--target
Caption: data generated in GM12878 B-lymphocytes (106 available experiment datasets; 276 alignment files, information in **S1 Table**)  Description of the 276 bam files used in this article.Experiment accession: unique identifier of the experiment. File accession: unique identifier of the file. Target: the name of the factor that was targeted for immunoprecipitation. Controls: the experiment accession of the recommended controls. Biosample name: the cell type. Assembly: the version of the genome used for the alignment. Href: the URL to download the file.(CSV)  Click here for additional data file

Paper: PMC4990179
